Paper: PMC8182305
Gene lists read by software from the paper's tables and supplementary files (Rummagene). Names were converted to human gene symbols, whatever the organism studied; row order is not kept.

Column: main.nxml--Transported_solutes
Caption: 2 groups has been long debated, but nowadays following classification has been widely accepted (**Table 1**)  The table summarizes the aquaporins non-controversial information. Classical aquaporins transport mainly water, but some of them also ammonia. Aquaglyceroporins transport a higher variety of solutes. Selectivity of superaquaporins is still under research, yet AQP11 was proven to transport hydrogen peroxide. AQPs tissue localization is heterogeneous and they cover most of the tissues in the human body. Subcellular localization of aquaporins is still object of debate. Most of them are located in the plasma membrane, but AQPs can be found on the membranes of different intracellular compartments. The data regarding transported solutes are mainly taken from the book chapter by Medrano et al. [8,10], the data on the tissue and intracellular localization are taken from “The Human Protein Atlas” database [33]AquaporinsAQP1AQP2AQP4AQP5AquaglyceroporinsAQP6AQP7AQP8AQP9AQP10SuperAQPsAQP12 A/B
Genes (9): AQP1, AQP10, AQP2, AQP4, AQP5, AQP6, AQP7, AQP8, AQP9
